Paper: PMC11538272
Gene lists read by software from the paper's tables and supplementary files (Rummagene). Names were converted to human gene symbols, whatever the organism studied; row order is not kept.

Column: 381_2024_Article_6586.nxml-Table_1-Caudal_position_of_vermis
Genes (5): C2, C3, C4A, C6, C5
